Paper: PMC12465046
Gene lists read by software from the paper's tables and supplementary files (Rummagene). Names were converted to human gene symbols, whatever the organism studied; row order is not kept.

Column: mmc1.xlsx-Sheet1-Supplementary_Table_1
Genes (5): CEBPA, GDF15, TYMP, YY1, CEBPB
